Paper: PMC10969285
Gene lists read by software from the paper's tables and supplementary files (Rummagene). Names were converted to human gene symbols, whatever the organism studied; row order is not kept.

Column: cancers-16-01183.nxml-Table_2-Affected_Gene_s
Genes (5): ATM, CDKN2A, PALB2, PRSS1, STK11
